Paper: PMC10996836
Source: Rummagene, which extracts columns of genes from supplementary tables. Genes are given as human symbols even where the study used another organism, and not in the table's order.

Column: KEPI_19_2333668.nxml-Table_2-proximal_gene
Genes (21): AIM2, BCL3, DPEP2, GPRIN3, IFITM1, MYO1E, MYO5C, NLRC5, NOD2, PIK3IP1, RAB20, RPS6KA2, SBNO2, SELPLG, SLC1A5, SOCS3, STON1-GTF2A1L, TRAF1, TRIM15, VMP1, ZNF792

Column: KEPI_19_2333668.nxml-Table_2-cis-eQTM_associated_gene_transcript_s_b
Genes (20): ATOSA, CPNE2, CYTH1, DPEP2, GPRIN3, HEATR6, IGSF23, MYO1E, POLR2E, PTP4A3, RAB20, RNASET2, RNF185, SLC1A5, SOCS3, STON1, TALDO1, TRAF2, VMP1, ZNF792
